Paper: PMC4122343
Source: Rummagene, which extracts columns of genes from supplementary tables. Genes are given as human symbols even where the study used another organism, and not in the table's order.

Column: pone.0095453.s001.xlsx-S1-Gene
Caption: Coverage for the genes analysed in the Illumina 660W-Quad SNP Array is given in **table S1**  Coverage for the genes analysed in the Illumina 660W-Quad SNP Array. (XLSX)  Click here for additional data file
Genes (11): FOXA2, FOXC1, FOXC2, FOXH1, GATA4, HAND2, ISL1, MEF2C, NKX2-5, TBX1, TBX20
